Paper: PMC11988406
Gene lists read by software from the paper's tables and supplementary files (Rummagene). Names were converted to human gene symbols, whatever the organism studied; row order is not kept.

Column: sciadv.adp4532.nxml-Table_4-Gene
Genes (30): ACADS ADA AGXT2 ALDH1A2 ANKRD9 ARG1 C4orf33 CPT2 DMGDH FAAH FADS1 FADS2 GMPR HEATR4 HPSE2 LACTB LIPC PIK3AP1 PPP2R5E PYROXD2 RNF167 SLC16A9 SLC1A4 SLC22A16 SLC2A9 SLC45A2 SPATA45 STAMBP TESMIN UGT1A6
